Paper: PMC9305137
Gene lists read by software from the paper's tables and supplementary files (Rummagene). Names were converted to human gene symbols, whatever the organism studied; row order is not kept.

Column: PATH-256-297-s004.xlsx-Sheet1-Unnamed_7
Caption: an independently generated CIC ChIP‐seq peak set [2] (supplementary material, Figure S2 and Table **S3**)  Table S3. ChIPseeker annotations of high‐confidence CIC peaks  Click here for additional data file
Genes (109): OLFML2B, ROBO2, TPRA1, PIP4K2B, DNAJB6, SIRAL2, FOSL1, PCDH10, MRPL36, PRG4, VIPR2, PDCD6, EIPR1, HMGA1, KLHL25, ZFP37, SERF1A, EML2, MYOF, FOS, TRIM37, PLK3, FRG1, MAFG, BCL6, TPO, GALR1, HRNR, CABCOCO1, DIP2C, ETV4, CNBD2, MAFF, DUSP4, REG3G, ZNF365, TMPRSS5, ZHX2, SPRY4, ETV5, RICTOR, TAF1B, OR4F16, EPHA2, RALGAPB, DUSP5, MYT1L, CPOX, LHPP, TMEM260, PER2, PHF8, FZD7, PLEKHA5, TBC1D22A, SLC30A8, TBC1D14, IRF4, NF1, MYEOV, SPRED2, B4GALNT3, SKIL, CST7, ZSWIM4, PLPP4, HGH1, RHOBTB1, NUP42, ID1, CCND1, CDH4, ADGRL2, ZDHHC5, TMEM68, OSGIN1, RUMY2, TMEM120B, PTPN9, ARHGAP19, LARGE1, HPD, ABCA10, RUNX1, TBC1D3, TARS3, CMIP, HCRTR1, GPR3, NPFFR1, CRACR2A, CSNK2A3, UNC13A, RUMY1, FMR1NB, SORCS3, KMT5B, CDC14B, NBPF1, CTSS, NUAK2, SLC4A11, CDC14A, NGB, ADO, CACNA2D3, LRP8, RBFOX3, ZNF521

Column: PATH-256-297-s005.xlsx-CIC_associated_DE_genes_IDH1-W-Unnamed_1
Caption: and CIC‐WT (IDH1‐WT) lines. Differential expression analysis results are presented in supplementary material, Table **S1**  Table S1. DESeq2 differential expression analysis results for CIC‐ and IDH1‐associated DE genes  Click here for additional data file
Genes (1501): CLCN4, CYTH4, LIMCH1, PIK3C2B, TXN2, NKX6-1, FRMD5, ATRNL1, GSPT2, CD82, PSAT1, SLC27A2, OPN5, S1PR5, KRT79, ETHE1, AGTPBP1, SYT7, H3C12, ARPP21, INSR, FRMD3, CRYM, SLC7A10, MAGEA3, ETV5, ZSCAN18, CCDC40, TYR, DDT, BRD10, KIAA1614, CEMIP, ASPH, CHDH, ASS1, EMP1, MARVELD2, SP6, TSPO, ALDH5A1, CERK, THOC5, EBF2, SMO, ACP2, SPATA6L, CYP26B1, ZDHHC17, PHF14, SHROOM3, NOL12, IL1A, NLRP10, KDM4C, PCDHB14, DOP1A, SH3RF3, ZC3H12B, NHERF1, ALDH3A2, CACNG8, BTG1, SLFN12L, ANKRD42, ANKRD36C, PIR, TEX30, SYT16, TRIM36, GALNT16, DNAJC6, DZIP1, UPP2, PDLIM3, MTCL2, CCNB3, CDC45, KLRC2, ARFGAP3, ANKRD29, GRAMD4, NFIL3, NECTIN2, NPTX1, CPN1, LEMD1, ELOVL5, CTNNA2, MUC6, RNF180, SCN5A, GABARAPL1, RNF152, LNP1, RFLNB, VLDLR, AP5B1, TBC1D2, SNX9, MIEF1, NLRC5, SCO2, PCSK9, BACE2, SPEF2, NXN, ANK3, TNFRSF25, HNRNPUL1, C1QTNF1, CRKL, PAWR, RPE65, PDE4A, PPM1H, HEYL, PISD, TRPC3, VEGFD, GABBR1, SCRN1, RBMS3, MYO16, TUFT1, MYO18B, KAZN, VOPP1, NINJ1, KLRC4-KLRK1, CENPM, ANKEF1, MARCKSL1, KCND1, PLEKHF2, LDB2, ERO1B, TUBB2B, ZFR2, EPB41L4B, ZFP28, NR0B1, KITLG, RUNX3, SECISBP2, C3orf70, DNAAF9, LMNTD2, ADGRG1, ODAD2, SLC4A11, CRIP2, EXT2, SNPH, AP1B1, ARHGAP27, ACO2, FAM241B, ZNF853, CRISPLD2, CWC22, ZBED4, PCDHB16, PRKAA2, RAB3B, CYP27C1, RTL6, RSPO2, DENND4C, SHISAL1, PKDREJ, BTC, TNS1, BRSK2, PTPRQ, CELF2, ENDOD1, SIGLEC6, LRATD1, SNTG1, CKS2, SLAIN1, MAGEC1, COBLL1, PREX1, FER1L6, ZNF726, COL21A1, CHEK2, SALL4, PPARG, PCDHB10, EHD3, GPC5, MAP1A, KLF15, KYNU, MARK4, KCTD15, UQCR10, FSTL3, NES, FAM181B, MAP2, EPHX3, PTPN4, TGFB2, BRD1, CADPS2, LOXL3, CDK2AP2, ZC3H7B, SHPRH, TREX2, SHANK3, SPATA20, NIPAL2, HS3ST3A1, ACP7, CADM4, ANKRD55, GUSB, MORC3, NQO1, UBE2L3, H3C3, SLC7A2, WFDC10B, ARHGAP29, TDRD3, HEPHL1, MMP14, CCDC190, STRIP2, NKX3-2, CPEB1, OSBPL5, ZDHHC1, MEOX1, CLYBL, SLC39A8, SAMD15, XRCC1, CTRB1, PI4KA, SLC25A34, PPFIBP2, ARG2, KCNIP4, ADAMTSL5, SPOPL, KCTD20, BACE1, PYGL, ALDH1A2, ZNF30, PCDHB2, PROSER2, SLC25A17, IFT46, GREB1, BEGAIN, PGAP1, GPR157, WDFY2, FAM89A, MELK, WIPF3, PMEPA1, DISC1, CA13, CA3, RCAN1, MRPS33, YKT6, SLC22A23, HSH2D, BAZ1B, CDH5, PRKAG2, PHKA1, GBX2, SUGCT, SLC29A4, ADAM19, BCL2, RAB31, KIF24, EFEMP1, SHANK1, CD274, CTTNBP2, AFDN, ANXA1, RETREG1, IMPDH1, TBC1D8, MMP16, F2, HNRNPA1L2, RAB3IL1, ZNF385B, SSH3, AKR1C4, ZNF790, STC2, WDSUB1, PRR14L, ZNF169, NTM, FRMD6, ITGAD, HIC1, NICOL1, GFOD1, CAND2, LRFN3, DOCK10, METTL21A, FNDC10, PPARGC1A, SYNC, RGS7, LZTS1, CRYGS, TRERF1, LGR5, NID1, IPPK, SLC27A5, CD93, PRKCD, MYPN, CDCP1, SH3GL3, MYO7B, ADGRA3, SQOR, OSBP2, KRT33B, SLITRK5, SYTL4, RASEF, ZBTB45, RRP7A, FAS, GIPC3, FAM110D, PMFBP1, RGS17, ERC2, ADORA1, KLHL35, REPS1, TRO, ATP1A3, ARHGAP45, CYTH3, TBC1D4, ITGA11, CENPQ, RHBDD3, DPYSL4, KCNE4, LRRC2, ALG11, B4GALNT4, GLUL, BCAN, ARHGEF33, CNTN6, SERPINE3, MAGEH1, SLC14A2, KIF17, CUL9, CNMD, ATP2C1, HPCAL1, DIAPH3, LBH, SOX4, BCL2L13, SIRAL2, CDK18, GDPD5, MRGPRF, PSTK, LHPP, ASCC2, PTPRK, SCNN1A, DOCK11, RFK, L3MBTL2, SAMM50, PLEKHH1, YBX2, STING1, TCEAL7, SLC71A2, TRPM3, CTHRC1, RBM26, SFMBT2, TBPL1, ISM1, MEGF6, WNT9A, AKT3, OTUB2, ENOX1, ABCA10, MGMT, SHC4, SPA17, INTS6, ANGPT1, TAF7, INPP4B, NDUFV3, LRP3, AMPH, PRKCG, ABCA3, LHX1, SAPCD2, GATM, LPGAT1, PCDHB13, ADARB1, SEL1L3, CBLB, PABIR2, ETV4, IARS1, LDB3, THBD, GOLGA7B, HOXB2, AIF1L, DDB2, PHLDB3, OCIAD2, ARHGAP6, RHBDD2, PRDM6, TUBGCP6, MCAM, ZNF808, TBC1D22A, NFIA, DGKI, NUP62CL, MYT1L, ALDH2, IDH1, IQUB, TSPAN12, PCBP3, ENPP4, SLC37A2, TNFRSF13C, USP37, TRAM1L1, STK32A, BACH1, DNMT3A, C10orf90, GAREM2, KCTD12, INHBB, EML2, ZP3, GPC2, ST13, NOSIP, IL31RA, TRABD, RBPMS2, IRGQ, XRCC6, ZFP69, DZANK1, CSF1, FREM2, PPFIA2, TRIM38, LAMA4, RSRP1, COL1A1, PHF5A, LENG1, ZNF516, HPGD, CBX2, VSTM1, LY96, SASH1, UBE2E3, AGRN, PALLD, GNG11, DYNC1I1, TRNP1, ATF1, APTX, ANXA3, NDRG1, SRPX2, PEA15, METAP1D, STAT6, GABRE, STIM2, GCNT2, DRG1, MX2, LZTR1, NDST3, ACTN2, NRCAM, COLQ, DLL3, TXK, ZNF496, TUBA1A, CASTOR2, CASK, SMIM11, CIC, C2orf72, CRLF1, LIN28B, FYB1, BATF3, PPM1L, RTL1, SPRY3, MGARP, CA1, SP4, CTNNA3, RBFOX2, MPP7, ASB9, CLN5, NALCN, ZIC2, ZNF563, CYTH2, HOMER2, PRAG1, CORO2A, ATP6V0A4, NAMPT, WASL, SLC28A3, ABCB11, SLC11A2, PRSS3, DACT1, EPB41L2, JAG2, ZNF701, PNPLA3, FBXL18, KCNK1, KCTD21, TNFRSF1B, SPOCK2, NR2F1, CD34, VSIG10L, ZNF776, PRUNE2, COL24A1, SMARCB1, WDR17, CSAG1, PSG5, SEMA5A, B3GNT3, LAMC3, PEG10, LENG9, ESAM, ZFPM2, PTPRE, NLRP14, IRAK3, SLC26A4, C2CD4C, ACVR1, CDH11, EVC2, DEPDC5, YBX3, IQSEC1, H4C6, AGPAT2, CBX6, EPOP, SGCB, CCL2, TNFRSF21, PRKAR2B, SOX11, NOSTRIN, NLRP1, RGL3, SLC22A17, ZNF804A, SLC2A10, TSPAN14, URI1, PMM1, PAPPA2, LRRC7, CDH4, PAGE1, ERCC6L2, ZNF311, TUB, PPP1R13B, HSCB, COLEC10, KANSL1L, TREH, RASA4B, ANXA10, SLC26A7, CHST15, ADAP1, PITX2, RASSF3, GPRIN3, CD33, ZDHHC21, XKR8, IPCEF1, H2BC26, ESYT3, EGF, KLF13, RHOB, ADAM12, GGT5, TENM3, ARMC10, PCDHB8, PAIP2B, STX7, GPD1L, PPM1F, GTPBP1, PIGM, MYH15, HTRA3, NBPF3, CISH, XIRP2, RAMP2, IL2RG, MVB12B, EXD2, ZSCAN23, USP51, ALS2CL, TYRP1, SPTLC1, DGAT2, IRF3, SLC22A5, PDGFRA, ZIK1, ZNF362, PFKFB2, PDP1, DDTL, FAM219A, CPT1C, NAAA, MARK1, HENMT1, ACYP1, FBXO7, PID1, ADAMTS14, IGSF9B, NOL8, FIZ1, INPP1, SULF1, GNGT1, TMEM145, ZC3H12C, ABI3BP, KCNQ3, ALDH1A3, ST6GAL2, PTGR1, DNAAF1, TJP2, PSD4, PACSIN2, TMEM59L, A4GALT, GSTM4, CBX4, ZNF641, TAF7L, APOL1, UNC5C, RNF185, ALDH1L2, COQ4, EIF3L, CDON, NAT16, ZNF256, ZNF92, UNC13A, ETNK2, GPR39, CHCHD5, LAG3, SLAMF7, NDUFA6, TBCB, TOX2, IDNK, JAK3, CCDC120, OR2W3, CPPED1, RTN1, EPS8L2, MMP15, KLF12, SERINC2, SV2A, MFF, SP140, MYD88, ARGLU1, HIC2, C9orf72, PCDHB15, EMILIN1, GAD1, HIVEP2, NIPAL1, DUSP9, JAM3, CD200, TLX2, CDH8, RTN4RL2, SSC4D, RNF130, LUM, VPS36, ANOS1, CCDC171, RNASEH2B, MMD, ZFP3, PHF10, GLYATL2, DBNL, CCT6A, ADAMTS10, WNT5A, GPR3, SEMA4F, KIAA1217, RELN, MCAT, MFAP2, ZNF354C, ACO1, COXFA4, ACSS3, ENPP1, GSDMC, FHDC1, AK3, FOXP2, ARHGAP20, OR2B2, GGA1, KLF5, SAMD9, RPS19BP1, CACNG7, MREG, DMKN, BLVRA, SLC16A14, XYLT1, RASL11B, GRM1, IL32, DCHS1, MEST, AP2A1, GDF6, NHSL1, TMEM71, COL5A3, AOAH, SPOCK3, PSG9, GTSE1, CFAP70, SPTBN2, SDHAF1, VIT, AFAP1L2, HNMT, PDLIM2, SH3TC1, ZNF117, MC5R, NAT1, IL27RA, TSPAN9, CST1, NHSL3, MEIS3, GRAPL, FBXO16, NIF3L1, LRRC8B, GPX7, ABCG2, GBP4, DNAJC12, KCNH7, ZNF582, EFS, FBXO44, HSD11B2, DMC1, ADORA2B, PPP1R1C, PSCA, HEMK2, IGFBP3, MAN1A1, ADAM23, STN1, PCDH1, MCF2L2, FAM169A, MT1F, STAT5A, PGM2L1, MIGA2, FSTL1, FAM184A, TUT7, COLEC12, ATP6V1E1, DBH, DUSP23, AUH, ADGRL1, SPIN3, SPMIP2, HHIP, OBSCN, IGSF10, GNAQ, RICTOR, HNRNPA3, LMNTD1, CYB5R4, OR5V1, ZNF391, C6orf58, KIRREL3, PIBF1, TNS3, TANK, FBLN2, ZFP82, PPM1N, VCAN, GABRB1, BTBD3, DLGAP1, TMTC1, RSAD2, MKX, FOXE1, FOXO6, PROX2, EIF3D, PAXIP1, MAPK10, NKX2-5, MYH7B, ZNF74, DENND3, MAPRE3, GARRE1, CAPN12, CHST1, ADAMTS7, DAAM1, NFATC1, PRSS27, ELF1, LMF1, TFEC, RNASEL, GPLD1, CKAP2, CCDC93, SORBS2, ZNF418, IL17D, ST8SIA4, KIF21B, GALNT14, DOK5, RRAGD, NECTIN1, AP1AR, TEAD2, RXRA, TBXAS1, CARS2, TXNRD2, FHOD3, SPATA6, XKR9, ISOC2, GRIK5, MKLN1, H2AC21, CLEC2B, UST, G6PD, DOK1, APCDD1L, TLCD2, C1QTNF2, SLC35D2, HSPB8, TSNARE1, PCBP4, DNAJC15, ICA1, TRIM66, MAP6, CEP41, FUCA1, ACE, S1PR1, NUDT2, ITPRID2, LNPK, SARDH, GOLM2, DSP, IKBKB, FCHO1, SAE1, PSIP1, TINAGL1, CAMK2B, LGI4, TTC38, BST1, MAP3K5, RFX3, CASD1, NLRX1, MRAS, TARBP1, DCDC1, SLC26A2, SFR1, TLE1, GIMAP2, CXCR5, NACAD, PMP22, SBDS, DQX1, SAMSN1, GRIN2D, SMPD1, FAT4, XKR3, SMDT1, ARHGAP44, SLC29A3, ZNF536, WDPCP, BRSK1, MLYCD, FHIT, PKP3, ZNF185, CSNK1E, CAV2, FGF13, NCKAP5, GUCD1, ARL9, SELENOP, MYH10, ZNF677, NMRK1, DDX17, GMPR, VILL, KPNA5, NSUN6, ZNF525, SYPL2, TMEM108, SLC47A2, RAB27B, ZNF579, FANCC, IL1B, PHTF2, DNAJC10, MAGEE1, ZSCAN22, UNC5B, CHRNB1, SMPDL3A, TFCP2, PATL2, POLR2F, VWDE, TCF20, H6PD, WFDC13, LRMDA, SIX3, GLYATL1, BCL7A, RABGAP1, FAM110B, TLR4, NIBAN2, COMMD6, PAG1, TMEM54, ZDHHC24, DBNDD1, PDE1C, CNTLN, ATP2B3, ZC4H2, SLC39A4, NAB1, IGSF8, AIMP2, ADAMTS5, CACNA1C, RORA, ANKRD44, UNC13C, C14orf132, PEX11G, LETMD1, GDF7, RDH13, RIOK3, NPC1, MZT1, TENM4, TMT1B, NT5DC1, MROH6, CYTL1, PEX11A, TSNAXIP1, MGST1, CYB5R2, CAAP1, SPP1, FIBIN, HMX2, AMOT, ERBB2, FAM3C, CEP152, HIRA, POPDC3, ST8SIA1, PRLR, ZNF621, GGCT, BSN, AMZ1, INAVA, C6orf132, SYCP2L, ELOVL6, HEY1, CBX8, AKR1B10, ZNF483, SLC4A3, ZNF568, PPP2R2B, TP53I11, IFTAP, STK32B, MPLKIP, USP2, PTPRS, TLR5, ANKRD30B, PIK3AP1, KCTD8, PCDH9, DESI1, CD9, TBC1D16, MBP, MPP2, WNT3, TCF7L1, GEM, SPATC1L, DRC11, PDZD4, CD226, YWHAH, KRT34, PPP2R5B, LPCAT2, DUSP10, TRIM62, UFD1, RTN4R, FBLN5, RBX1, XPNPEP3, OR2L13, SELENOO, MAFF, SLC7A11, PPP1R17, EPS8, SEMA4D, PIP4K2A, HNF4G, CFAP263, PLPPR5, AQP1, KDM8, ACTB, TOX, GYS1, SPIN1, TUSC1, TMEM147, EFNA5, CSMD2, DUSP7, SETBP1, CYCS, SPINT1, CHMP4C, RCN3, PALM, PARP11, COG5, RAB11FIP1, ELOVL3, CDC37L1, NXNL2, VSTM2L, TOPORS, EYA1, FAHD2A, SLC6A15, SLC1A1, APBA2, SPEG, TRMT2A, TNIP3, TMEM184B, GSTM2, QPRT, PALD1, A1BG, FOXS1, NPPB, LGMN, TRMU, ZDBF2, ABRACL, QRFPR, COLGALT2, EID2B, NPTX2, INSYN1, ZNF792, SLC45A4, EGFL7, CAV1, FCGRT, ZNF260, TGDS, ZSWIM5, CMPK2, NDP, FCHSD1, ZNF541, SCAMP5, TOP3B, ZSWIM4, INTS15, ECT2L, ZG16B, NIPSNAP2, TAB1, RANBP1, LFNG, CYYR1, SLC25A2, CNIH2, NPTXR, C19orf73, CEP78, HYAL2, NCBP1, RBP7, WNT16, CUBN, ADGRA2, SH3GL2, CLPTM1, TFAP2B, KDM5B, ZNF704, ZNF732, TMEM178B, SYT9, PEX26, GRAMD1B, FBXL3, KRT16, H1-3, GSR, PCDHB7, MTMR3, GRIK1, GJA3, FANCF, HAUS6, LSP1, ATF2, SVEP1, CIB2, SLFN5, ETV1, ILDR2, UBE2H, TOMM40L, OASL, PPIL2, LRP1B, ARMC3, TNK1, ZNF736, LUZP2, NOX4, C1orf198, HID1, CXCL16, CASP12, DEDD2, ABLIM1, TMEM25, SEMA3F, BORA, INTS6L, PLAT, ERVMER34-1, HSD17B11, IGF1, APBB1IP, PTPRN2, PTPRB, GYPC, F2RL1, NAA38, ZBTB46, MAML3, CRYBG2, INTS10, ATP13A2, CD109, ADAMTS3, SLC18B1, HTRA1, GPR156, LIN28A, EP300, HNF1B, SEMA3A, IFT27, TPBGL, SYNGR3, SHROOM1, CDKN1C, DENND1A, AGAP2, ST8SIA2, HPS4, CDC14B, SARM1, SNCA, PTP4A3, PURB, DIP2C, RTN2, IRF2BP1, C19orf12, DLG3, TRIOBP, CCL20, MYCBP2, MID2, NFE2L2, PELI2, SUPT5H, IGSF3, SUGT1, WNK4, IFI44L, RGCC, CYB5R3, ANKS1B, RHBDF1, STAG3, PLEKHG5, TFB1M, CCDC148, PPP1R26, NBPF1, NDFIP2, TRPM2, PCDHB12, IKZF3, KREMEN1, CYRIA, ZBTB32, M1AP, PACSIN3, MAF, ARK2C, LSM4, BGN, NFATC4, CARNMT1, COA5, TMEFF2, ESYT2, PRKG1, TBX20, FZD9, HAPLN3, JPH2, PRDM16, ADGRB3, CTSZ, ADGRL2, MEX3A, TMEM131L, PSD3, NUP50, TRPV4, ZNF460, LZTS3, ZBTB18, PNMA8A, CSPG4, ADCY9, CREG1, ARHGAP24, DST, NOTUM, ISCA1, PTPRZ1, PTAR1, THRB, TNNT1, TMEM38B, BMP8B, CARD19, NXPH2, KCNG1, KLC3, AGPAT3, EID2, GATA3, NR5A2, KLHL4, ARHGEF25, TOB2, HMGXB4, PITX1, LONRF2, CRISPLD1, SAXO1, DOCK6, ITGA6, RNF144A, FOCAD, PDE4D, MDGA1, TOM1, METTL2B, CYP24A1, ZNF518B, HSPBP1, GFRA1, ATP8B2, FLRT2, NEK3, LIFR, IMMP2L, DAB2IP, ANP32B, IL36R, KISS1, NDRG4, EEF1A2, SDC3, WTIP, TNS4, HSF2, VPS13A, AKR1B1, PODN, GPRASP3, GPR180, SALL2, GCNT1, KCNIP1, NDUFA5, PDE4DIP, CPT1A, EN1, KLRD1, KCTD14, CARD10, DIS3, MAP3K7CL, ORMDL1, CCDC152, CTRB2, ALPL, ZNF813, EDNRB, RTL9, C9orf85, BHLHE41, DNAAF11, RCAN3, CACNG6, ZDHHC15, SPRY1, TPP2, SPINT4, NCAPH2, SEPTIN5, OR2B6, INPP5J, ADGRF1, FBXO30, CYP27A1, SYT11, PRPSAP2, LAMA3, GALC, ITGB8, MDFIC, CHN1, ARRDC4, GPC6, CXADR, MATN3, CDK14, FGFR3, CNKSR2, IL1RAPL2

Column: PATH-256-297-s005.xlsx-CIC_associated_DE_genes_IDH1-R-Unnamed_1
Genes (910): AMOTL1, CD33, ADGRL3, TRAPPC9, EML1, SLC38A2, BACH2, SDC2, NPTX1, PPARG, SCD5, ACOXL, IPMK, BEND7, FGFR3, SLC22A23, LAYN, BMERB1, GRIN2B, NRP1, PTPRK, BID, EPB41, CAST, BCAR3, CHODL, THSD7A, PSD3, FOXL2, FMNL2, CALN1, ECT2L, MAPK10, ADAMTSL2, HAS3, TENT5C, DNAI3, EPN2, ARRB1, FGF12, INTS6L, KRT79, NDST3, CDC14A, RBPMS, SPATA6L, SLC36A4, RARA, FBLN1, BTBD16, PDGFC, ZNF608, NHS, OLFML2A, FMNL3, FAT4, COL24A1, SLC8A1, PPFIA2, PSG1, MICAL2, FHL3, IRAG1, GALNT7, TMEM132D, SNAI2, USP12, SNX18, DGKG, CDCP1, GPR153, DHCR24, MDGA1, MYO1E, ITGA2, ADAMTS5, SAMD3, NETO1, CADM4, DOCK11, ARHGEF33, PPP1R13B, OSBPL6, GAD1, ATP2A1, TBC1D2B, GPR39, MEF2C, CUX1, COL7A1, RAB11FIP1, ANAPC13, TLE1, SPATA7, PSG6, MAST4, ANKRD36C, TRHDE, NR3C1, TMEM135, RAPH1, JAG1, PSD4, ZNF319, C2CD3, PHGDH, JPH2, NQO1, PPARD, DHRS3, GLIS3, FOXL2NB, RGS12, DAAM2, NFIA, LAMA4, LPIN1, ARL6IP6, IGSF10, ADAM23, GFOD1, ZIC1, KCTD1, C10orf90, MMP15, PYROXD2, PITPNM3, TRIB2, ENAH, LAMA3, GNG11, SRPX2, TBC1D9, RGMB, SSH3, ZNF395, PTPN13, MB21D2, DPYSL3, TTC29, CDON, CCNG1, TRAM1, CYP24A1, GPR78, KIAA1755, IL1RAP, KCTD8, SOX18, PAWR, ASXL3, CMTM3, GARRE1, COL8A1, ELOVL6, TMEM45A, CHST2, COL4A2, PEAK1, ARHGEF3, ARHGAP22, UPP2, KIFC3, GCKR, CLDN1, RSPO2, F2RL1, RALGDS, GMPR, PADI1, SIGLEC10, ARHGEF17, LZTS3, JAM2, VGLL3, LGALS9, CRISPLD1, FMN1, MMP16, RTL6, CDH12, TEF, PPME1, CTSZ, ZNF665, SHANK2, SLC12A8, SLFN5, EXOC3L4, TNIK, WFDC10B, NAV3, UBL3, ODF2L, GNG4, DCDC2, SLCO3A1, SYNDIG1, ADGRG6, HES4, ACOT11, MYOM2, PARD6B, ATP6V0A1, TNFSF8, HMGA1, PLEKHG5, RBP7, ELOVL5, PAPPA, LTBP3, GLP2R, PNMA8A, LHFPL1, P2RY1, PDE2A, ZBTB10, SERTAD4, TENT5B, LZTS1, CTSC, PTK2, IER5, IL31RA, TMEM121, FGF14, DCLK2, PLEKHA2, EIF5A2, ARAP2, TNFRSF25, SHANK3, DOCK9, TTPAL, TEAD3, VWDE, CD109, NELL2, PAMR1, LETM2, FAM13C, KCNIP4, TLR4, RICTOR, NEURL1B, PITX1, PPL, FOXS1, NBEA, TMEM117, AP1S2, SLC1A7, NCAM2, VEGFC, GSTA4, CLDN18, NHSL1, SIX1, LINGO2, SKIDA1, ANK1, ACSF2, GPR3, ARPP21, KCTD12, CACNA1C, RHBDL3, TPRG1, DOCK10, YPEL2, IGF2BP3, MYLK, TRABD2A, ARSI, SLC9A7, LFNG, CPEB4, WWC1, LYPD1, PRSS23, MTCL2, CLCN4, DAPK1, ID3, STK17B, HTR7, DAPK2, TAGLN2, CHMP4B, SPRED3, GRM5, KSR1, CAV2, SNTG1, ANTXRL, FAM241A, TNIP1, KCNF1, BPI, ABHD12, MITF, AMOTL2, OSBPL10, TMEM156, SEL1L3, TGFA, RAI14, NRG1, CELSR2, ADAMTS3, KCNJ6, ABHD5, USP47, SSX1, TRAK1, CCL20, TNFAIP8, PDP2, C21orf91, RAB3IP, TPST2, DUSP23, MYADM, PRAG1, PDLIM2, MGAT5B, PKIG, RECK, C1QTNF1, CDC14B, HPCAL1, PTGFRN, LAMA1, SAMSN1, SLCO1A2, FRMD5, HMGN3, IL1A, PEAR1, ANXA5, CLTCL1, PAG1, ATP13A3, SYTL4, ADGRV1, CIC, PRRX1, PLAGL1, HHIP, PDLIM1, TTC6, CDK14, SH3RF3, ESRRG, UCN2, DTX2, PDGFB, SKIL, RFLNB, PCDH15, CYTH3, MYH15, OSGIN1, ATP8A2, SOCS6, SLC41A2, S100A10, S100A13, TMEM178B, VEPH1, HDAC4, ANO2, LSAMP, FGF1, THBS1, EPB41L5, ACTN1, PRKCA, DPP4, IL17RA, MAP2K6, GRM1, LRRFIP2, TMEM158, COL4A1, ETV1, SLC2A12, PAX6, REPS2, HMCN1, ITPRID1, GSE1, DNAH1, PCDH10, CDK18, GGT7, PPP1R17, NR5A2, FIGNL1, MPP2, EDNRA, PKIA, SLIT2, NAALADL2, FRMPD3, DYRK2, PLCH2, PLAT, NUAK1, DNM3, MAP4K3, CLEC2B, POU3F2, ANKRD55, KCND1, CD44, ATXN1, FAM110A, MAT2A, P2RX6, RFTN1, CPNE2, LRP8, DIPK1A, CA3, COL14A1, ADA, FHL1, CEP57, WFDC3, KIF17, LAMC2, RAB27B, ARHGAP26, SCNN1A, WNT16, GBP2, CUBN, PRKG1, CFAP70, CBLB, GLIPR2, FIGN, LPCAT2, EPB41L4B, CD200, PTPRB, ABCA1, ARL14EPL, PPM1H, ALDH3A2, LIMK1, IGFBP4, PHF2, TMEM108, SPEG, CHD3, SLC20A1, CASP4, GARIN5A, ROBO2, SATB2, ALDH3B1, SIGIRR, SCARA3, KLRC3, USP11, KLF5, C4orf36, SETX, CDH13, ANKRD30B, ADGRB2, CRACD, KLHL4, ADGRL2, CTNNBIP1, SERPINB7, ARVCF, C1orf198, CHST7, MID1, SLC26A8, MYO1B, AFAP1L1, VCAN, TMC2, CITED2, FRMPD4, CERKL, TNXB, PYGL, CAMK2B, LIMD1, MGAT4B, RCAN1, WTIP, SUSD2, PRKAG2, PIK3C2B, STAT5B, SERINC3, KCNS3, NHSL3, INAVA, CBX2, ADGRL1, PEX5L, SERINC2, ERRFI1, ZEB1, PDGFD, PGAP1, LMO7, CAVIN3, FBLN2, PRNP, HLF, SORBS3, MPP7, LRP1B, LRP5, SNAI1, PAK3, EPHB4, STK32A, SPINT2, ASPH, TOX2, NABP1, CHRM3, FGD4, RBPMS2, SNED1, PAPPA2, CELSR1, SOCS5, DOK1, SLC28A3, ZNF469, P3H2, ADGRF4, IGSF8, KHDRBS3, TMEM171, TMT1A, NATD1, NEK10, GPLD1, AMPH, TBC1D8, CTTNBP2, TRMT44, EEA1, SHTN1, WFDC13, PIP4K2A, ANKRD33B, MEX3A, PCDH18, MMP2, FRMD4A, UBN1, RASSF4, C1orf21, GRID2, PCDH17, KIF3B, ST8SIA6, ADGRL4, NLGN1, M1AP, CCSER1, USB1, TUFT1, FAT1, MLLT10, SLC39A10, ADRA1B, IQSEC2, DENND2A, SGIP1, DZIP1L, SDHAF1, NUDT4, TMCC3, F3, RGS7, PFKFB4, FERMT2, ST8SIA1, SKAP2, GLCCI1, CPE, BMP1, BCL2, OSBPL5, ANTXR2, PSTPIP2, CBFA2T3, FRMD4B, ZSWIM4, DQX1, TNFAIP1, SPRY1, HIP1R, NMT2, ADAMTS16, MFAP2, ARSL, ELMO1, GLDC, CDHR3, MECOM, SACK1D, TMEM131, GLUL, CAMK2A, SHROOM2, EMC10, TAFA2, SPRED1, ETV4, CNGB1, SNAPC1, STX1A, ITGA2B, MFSD2A, GFRA1, ZDHHC3, ITGA11, FNIP2, PTGFR, FNBP1, CASTOR2, MYLK2, ANKRD29, OSTC, UCP2, PDE7B, PLPP4, SSH1, PTCH1, SFRP1, CALD1, RNF220, SMOX, PRB4, IFI44L, RGS17, DGKI, NEBL, SLC6A9, NREP, NEDD4L, ADAM8, ABCC2, C1QTNF2, RUNX1, LRRC8A, OBSCN, SYT1, BCL2L1, RTN4RL2, CMKLR2, DKK3, SLC19A2, DIPK1B, TMEM59L, OSTN, ITGB8, PSG2, ADCY2, NTNG1, F2R, CNTN1, GREM1, IRF2BPL, TACC2, HSP90AA1, EPAS1, PRR7, TMEM232, CAPN12, SEMA3C, TMEM71, DDIT4, PDK2, SLC8B1, SHC4, STN1, SYT16, SLC44A5, FOXP4, LOXL3, SLCO4A1, COL27A1, KALRN, LAMA5, SUSD6, SLC6A15, PRR5L, ASB9, FREM2, IL37, EBPL, CCDC50, EPHB2, RHEBL1, LMO4, FBLIM1, ATP13A2, SAMD11, FZD1, DNAH2, CNST, GNGT1, ETV5, RAB3B, MN1, TMEM200A, ALDH1A3, DUSP8, TINAGL1, SLC2A5, SEC14L5, CNTNAP3, KLHL29, ARHGAP44, ITM2C, LHX2, TNFRSF1B, CDH24, TGFBR3, IL1B, TRIOBP, CREB3L1, LPAR3, TMEM8B, SPOCK3, ANGPT1, CACNB2, AIF1L, EBF2, DNAAF9, RYR2, PHKG1, FLRT2, CDH8, GRIN2A, HPS5, PKDCC, IRS1, MOK, IL1RAPL1, GATA6, STEAP2, CPNE5, KRT15, ALDH5A1, CNTN6, SPTBN2, MFGE8, ITGA4, NPR3, DSC3, ADCY3, DPY19L1, EEF1A2, FAM241B, ABCG2, ZFHX4, E2F2, GRHL1, SLC45A4, BCL9, NXN, WFS1, GLIS1, ARID5B, PHF21A, ARHGAP6, CCDC148, GXYLT2, MAP7D3, SHISAL1, MMP11, HYCC1, MMD, FSTL1, ATP8B1, MUC1, CASZ1, ALS2CL, TRIM9, SLC10A7, WNT5A, DUSP10, ANKS1B, SDC1, LITAF, TLE4, STMN1, C6orf132, MAGI2, MVB12B, COL4A6, RTN1, CACNB4, SERTAD2, PDZRN3, TRPM3, NLRP10, ZNF418, ADGRA3, LDLRAP1, MYRFL, CCIN, MARK1, ALPK2, FLOT2, SLC12A4, SEPTIN5, ZBTB46, PDP1, SH2D6, GDPD5, NUDT11, MYEOV, ADAMTS14, AGTR1, TMC1, KCNQ3, VEGFD, SLC45A1, BCAS3, ERBB3, FAM107A, CLMN, IGFN1, DRAM1, IQGAP2, DHRS2, SYNJ2, PHKA1, CXCL16, GPX3, ARSK, ZNF611, PDE4D, CXXC4, IL6ST, ADAM12, MOCS1, FIBCD1, CRISPLD2, CRYBG2, NPEPPS, NXF3, EPHA4, SESTD1, SNCA, DAB2IP, ACP6, CLSTN2, SLC43A2, SEPTIN11, ISG15, SINHCAF, ANXA10, COL11A1, GFPT2, PEG10, DISP1, SIPA1L2, DNM1, PDE3A, DNAH6, ACSS1, WNK4, KCNMB4, EPB41L4A, ANK3, CTNND2, TOX, PCOLCE2, ERFE, MYBL2, KLHL42, NTNG2, TCF4, FAM117B, CARD19, SERINC5, NRG2, PDE1C, GOLGA7B, SORBS1, GRID1, HDAC9, LRIG1, DNAJC6, KANK2, ICOSLG, RELL1, SEMA3A, TAF1D, SPINT4, DIXDC1, ISYNA1
